Gene lists read by software from the paper's tables and supplementary files (Rummagene). Names were converted to human gene symbols, whatever the organism studied; row order is not kept.

Genes (10): NEDD4L, BCL2, TNFRSF11A, ROCK1, SOCS6, SMAD2, NFATC1, PIK3C3, MALT1, SMAD4
Column: Table_2.docx-0-Iteration_1
Caption: to the learning set of genes associated with primary immunodeficiency and autoimmunity features ( **Supplementary Table S2**)  The rank of the top 10 candidate genes located on 18q by the ENDEAVOUR prioritization iterations for primary immunodeficiency and autoimmunity  Click here for additional data file

Genes (10): NEDD4L, BCL2, NFATC1, SOCS6, TNFRSF11A, SMAD4, SMAD7, SMAD2, MALT1, PIK3C3
Column: Table_2.docx-0-Iteration_2; Table_2.docx-0-Top_10_candidates

Genes (10): SMAD7, MALT1, NEDD4L, PIK3C3, BCL2, NFATC1, SOCS6, ROCK1, SMAD4, TNFRSF11A
Column: Table_2.docx-0-Iteration_3

Genes (10): PIAS2, PIK3C3, SYT4, SOCS6, ROCK1, MALT1, BCL2, NEDD4L, SMAD4, SMAD7
Column: Table_2.docx-0-Iteration_4

Paper: PMC8637865
